Paper: PMC5896562 (part 9 of 67)
Gene lists read by software from the paper's tables and supplementary files (Rummagene). Names were converted to human gene symbols, whatever the organism studied; row order is not kept.

Column: NIHMS882515-supplement-Supp_Table_4.xlsx-GSEA_Genesets_Analyzed-GIMAP5
Caption: to annotate differentially enriched biological pathways (Fig. 2b, c, Extended Data Fig. 4, and **Supplementary Table 4a–f**)
Genes (2165): AAAS, AARS1, AASS, ABAT, ABCA3, ABCA7, ABCB7, ABCC1, ABCC5, ABCD1, ABCD4, ABHD15, ABHD3, ABHD4, ABT1, ACACB, ACADS, ACCS, ACKR3, ACO2, ACOX1, ACP2, ACP5, ACSL4, ACSM3, ACSS3, ACTB, ACVR2A, ACVR2B, ACY1, ADAM10, ADAM15, ADAM19, ADAMTS4, ADARB1, ADARB2, ADCY3, ADCY9, ADD3, ADGRG6, ADISSP, ADM, ADNP, ADORA2A, ADORA2B, ADRB2, ADSS2, AEN, AFAP1L2, AFTPH, AGFG1, AGO2, AGPAT2, AGPAT4, AGRN, AHCTF1, AHNAK, AIMP1, AIMP2, AK3, AK4, AKAP12, AKAP5, AKAP8, AKAP9, AKT1S1, AKT2, ALAS1, ALDH3A2, ALDH4A1, ALG2, AMD1, AMPD2, AMT, ANAPC11, ANGPT1, ANGPTL2, ANGPTL4, ANKFY1, ANKRD6, ANKZF1, ANLN, ANP32B, ANP32E, ANXA1, ANXA13, AP1B1, AP1G1, AP2A2, APAF1, APC, APEH, APEX1, API5, APLP1, APP, AQP11, AQR, ARAP1, ARAP2, ARF6, ARFGAP3, ARFGEF1, ARG2, ARHGAP15, ARHGAP26, ARHGAP35, ARHGDIA, ARHGDIB, ARHGEF11, ARHGEF16, ARHGEF17, ARHGEF18, ARHGEF3, ARHGEF40, ARHGEF7, ARID5B, ARL6IP1, ARL8A, ARL8B, ARMCX6, ARPC1A, ARPC3, ARPC5, ARPP21, ARRB1, ARRDC3, ARRDC4, ARSA, ARSL, ASB13, ASCC3, ASPH, ASPM, ASS1, ASXL1, ATAD2, ATF1, ATF5, ATF6, ATG2A, ATG4A, ATG4D, ATG5, ATM, ATOX1, ATP11A, ATP11C, ATP13A2, ATP13A3, ATP2A1, ATP2A2, ATP2A3, ATP2B1, ATP5IF1, ATP5PB, ATP6V0C, ATP6V0D1, ATP6V0E1, ATP6V1C2, ATP6V1F, ATP7A, ATP7B, ATP8A1, ATP8B2, ATPSCKMT, ATR, ATRNL1, ATXN1, ATXN7L3B, AURKA, AURKB, AVL9, AZIN1, B3GNT2, B4GALNT1, B4GALT2, B4GALT7, BAALC, BABAM2, BACE1, BACE2, BAG2, BAG5, BAG6, BAIAP2, BAIAP2L1, BANF1, BATF3, BAX, BAZ2B, BBC3, BCAR1, BCAR3, BCAT1, BCCIP, BCKDHA, BCL2, BCL2L1, BCL2L11, BCL6, BCOR, BDH1, BDH2, BECN1, BEND5, BFAR, BIN1, BIRC3, BIRC5, BLOC1S6, BLVRB, BMAL1, BMP2, BMP6, BMP8B, BNIP2, BNIP3, BNIP3L, BPGM, BPTF, BRAF, BRCA1, BRD3OS, BRWD1, BSG, BST2, BUB1B, BUD31, BYSL, C1QTNF6, C1orf54, C2, C2CD2L, C5, C5orf24, C6orf89, CA14, CAB39, CACNA2D1, CACNB2, CACNB3, CACYBP, CADM1, CALCOCO1, CALM1, CALM3, CALR, CAMK1, CAMKK2, CAPN1, CAPN2, CAPNS2, CAPRIN1, CAPRIN2, CARM1, CASC3, CASKIN2, CASP10, CASP4, CASP9, CAST, CAT, CAV2, CAVIN1, CBLB, CCDC137, CCDC97, CCN1, CCN2, CCNB1, CCND1, CCND3, CCNE1, CCNH, CCNI, CCNT1, CCP110, CCS, CD151, CD200, CD36, CD47, CD55, CD58, CD59, CD68, CD70, CD74, CD81, CD83, CD9, CDC123, CDC14B, CDC20, CDC25A, CDC25B, CDC25C, CDC27, CDC42, CDC42BPG, CDC42EP3, CDC7, CDCA7, CDH1, CDH11, CDH12, CDH13, CDH2, CDH8, CDK1, CDK2AP2, CDK4, CDK5RAP3, CDK6, CDK8, CDKN1A, CDKN1C, CDKN2A, CDKN2AIP, CDKN2B, CDKN2C, CDKN2D, CDKN3, CDNF, CDR2L, CEBPB, CEBPD, CEBPG, CELF1, CELSR2, CENPA, CENPE, CENPF, CENPU, CERS4, CES2, CETN3, CFAP70, CFL2, CGAS, CGGBP1, CHAF1B, CHD4, CHEK1, CHERP, CHKA, CHMP1A, CHPT1, CHRM3, CHRNB1, CHST11, CHST12, CIAO2B, CILK1, CISD2, CISH, CITED1, CITED2, CKLF, CKMT2, CKS1B, CLCN3, CLDN14, CLDN15, CLGN, CLIC4, CLIP1, CLN3, CLOCK, CLTA, CNN3, CNNM2, CNOT2, CNOT3, CNOT4, CNOT6, CNPY2, CNRIP1, CNTNAP1, COBL, COCH, COIL, COL11A1, COL11A2, COL16A1, COL18A1, COL27A1, COL2A1, COL4A5, COL5A2, COL6A1, COLGALT1, COMMD3, COMMD7, COPZ1, COQ10B, COQ3, CORO2A, COX6C, COX7B, CPE, CPEB1, CPOX, CREB1, CREBBP, CREBZF, CREM, CRIM1, CRIP1, CRK, CROCC, CROT, CRY1, CSF1, CSGALNACT1, CSNK1G1, CSNK2A1, CSNK2B, CSPG4, CSRP1, CSRP2, CSTB, CTDNEP1, CTDSP2, CTH, CTNNA1, CTNND1, CTPS1, CTSA, CTSB, CTSC, CTSO, CWC25, CX3CL1, CXADR, CXCR4, CXXC5, CYB561, CYB5A, CYB5D1, CYFIP1, CYFIP2, CYP26B1, CYP27A1, CYRIB, CYTH1, CZIB, DAB2, DACT3, DAD1, DAP3, DAPK3, DARS1, DBN1, DBP, DCC, DCLRE1A, DCPS, DCT, DCTD, DCTN1, DCTN2, DCTN3, DCTN5, DDB2, DDIT4, DDR1, DDT, DDX1, DDX10, DDX17, DDX20, DDX21, DDX27, DDX3X, DEGS1, DERL3, DFFA, DGAT2, DGCR6, DGKA, DGKB, DGKI, DHDH, DHODH, DHRS7, DHTKD1, DHX9, DIAPH3, DICER1, DKC1, DLG1, DLG3, DLX5, DMAC2L, DMC1, DMRT2, DNAJB12, DNAJB2, DNAJB4, DNAJB9, DNAJC22, DNAJC3, DNAJC9, DNER, DNM1L, DNMBP, DNMT1, DOCK10, DOCK4, DOCK7, DOK1, DPF3, DPM3, DPYD, DRAM1, DRAP1, DSCC1, DST, DTX3L, DTYMK, DUSP1, DUSP10, DUSP14, DUSP16, DUSP22, DUSP5, DUSP6, DUT, DVL1, E2F1, E2F3, E2F4, E2F5, EBP, EBPL, ECH1, ECHS1, ECI1, ECI2, ECT2, EDC3, EEF1A1, EFHD1, EFNA3, EFNB1, EFNB3, EFS, EGFL7, EGFLAM, EGLN3, EGR1, EGR2, EHD3, EHHADH, EI24, EID2B, EIF1, EIF1AX, EIF1B, EIF2AK3, EIF2AK4, EIF2S2, EIF2S3, EIF3A, EIF3B, EIF3K, EIF4A2, EIF4B, EIF4E, EIF4EBP2, EIF5A2, EIF6, ELK1, ELMO1, ELOA, ELOF1, ELOVL2, EMC9, EMG1, EML2, ENAH, ENC1, ENG, ENO1, ENOX2, ENTPD4, EP300, EPB41L4B, EPHX1, EPS8, ERCC2, ERCC4, ERCC5, ERCC6L, ERCC8, ERI3, ERLIN2, ERO1A, ERO1B, ESPL1, ESRP1, ETHE1, ETNK1, ETNPPL, ETS1, ETS2, ETV1, ETV6, EXOSC2, EXOSC3, EXOSC4, EXOSC8, EXT2, EXTL1, EZH1, EZH2, FA2H, FABP5, FADD, FADS3, FAHD2A, FAM13A, FAM171A1, FAM89A, FAM8A1, FANCA, FAP, FAR1, FASN, FASTKD4, FAXDC2, FBLIM1, FBN1, FBXL6, FBXO31, FBXO33, FBXO5, FBXW4, FBXW7, FCGR2A, FDFT1, FDXR, FEN1, FER, FERMT1, FES, FGD4, FGF2, FGFR1, FGL2, FIGNL1, FIP1L1, FIS1, FKBP2, FKBP3, FKBP5, FLNB, FLRT3, FN1, FNDC3A, FOS, FOSL2, FOXC1, FOXD1, FOXM1, FOXN3, FOXO1, FOXO3, FOXO4, FRA10AC1, FRMD5, FSCN1, FTSJ1, FUCA2, FURIN, FUS, FXR2, FXYD3, FYB1, FYN, FZD2, FZD5, FZD8, FZR1, GAA, GAB1, GAB2, GABARAPL1, GABRB3, GAD1, GADD45A, GADD45B, GADD45G, GAK, GALNT2, GALNT6, GALNT7, GALT, GANAB, GART, GAS1, GAS2L1, GASK1B, GATM, GBA1, GCDH, GCLM, GCNT1, GCNT2, GDAP1, GDF1, GDNF, GDPD5, GFM2, GFPT1, GFUS, GGA2, GJA1, GJC1, GLA, GLCE, GLMN, GLRB, GLUL, GM2A, GMFB, GMPPB, GNAI1, GNAI2, GNAI3, GNAL, GNAO1, GNAQ, GNB1, GNB4, GNB5, GNG11, GNG2, GNG7, GOLGA4, GPD1, GPR160, GPR17, GPR176, GPRASP1, GPSM3, GPX1, GPX3, GRB10, GRB14, GRB2, GSE1, GSK3B, GSN, GSS, GSTA4, GSTM2, GTF2F1, GTF2H2, GTF2H4, GTF2I, GTF3A, GTSE1, GXYLT2, GYG1, GYG2, GYS1, H1-2, H2AC6, H2AC8, H2BC17, H2BC21, H3-3B, H3C13, H3C3, H4C1, H4C8, H4C9, HACD3, HADH, HADHA, HADHB, HAPSTR1, HAS2, HAUS1, HAX1, HBE1, HCFC1, HCLS1, HDAC1, HDAC4, HDAC7, HEATR6, HELLS, HERC6, HERPUD1, HEXB, HIF1A, HINT3, HIVEP1, HK1, HK2, HLA-B, HLA-C, HLA-DMB, HLA-DPB1, HLA-DRA, HLA-E, HLA-F, HLCS, HMBOX1, HMCN1, HMGA1, HMGB1, HMGB2, HMGCR, HMGCS1, HMGN3, HMOX1, HMX1, HNMT, HNRNPA1, HNRNPA2B1, HNRNPDL, HNRNPH2, HNRNPU, HOMER3, HOXA11, HOXD9, HPRT1, HS3ST3B1, HSBP1, HSD17B1, HSD17B11, HSP90AA1, HSPA1B, HSPA4, HSPA5, HSPB1, HSPD1, HSPE1, HSPG2, HSPH1, HYAL1, HYOU1, IARS1, ICAM1, ID1, ID2, ID3, IDH1, IER2, IFI30, IFIT1, IFIT2, IFITM1, IFITM2, IFITM3, IFNGR1, IFT140, IFT172, IFT57, IFTAP, IGF1R, IGF2BP3, IGF2R, IGFBP2, IKBKB, IKBKG, IKZF2, IL12A, IL13RA1, IL18BP, IL4R, IL6ST, IL7R, ILF2, ILK, IMPA1, ING3, INO80B, INPP1, INPPL1, INSIG1, INSR, INTS4, IP6K2, IPO13, IPO7, IQGAP3, IRAK2, IRF7, IRS2, ISG15, ISG20, ITGA4, ITGA7, ITGAV, ITGB3, ITGB3BP, ITGB5, ITGB8, ITM2B, ITPKA, ITPKB, ITPR2, ITPR3, ITSN1, IVD, JADE1, JAG2, JAK2, JRKL, JUN, JUNB, JUND, KALRN, KAT2A, KAT2B, KAT5, KATNB1, KAZALD1, KBTBD2, KCNAB2, KCNB2, KCNJ8, KCTD10, KDELR2, KDM4B, KDM4C, KHDC4, KHDRBS3, KHSRP, KIAA0232, KIF11, KIF1A, KIF1B, KIF1C, KIF20A, KIF22, KIF2C, KIF3A, KIF5B, KIT, KITLG, KLF10, KLF12, KLF4, KLF5, KLF6, KLF7, KLHDC3, KLHL20, KLHL24, KLHL6, KLK6, KMO, KNSTRN, KPNA2, KPNA3, KPNA4, KPNA5, KPNB1, KRAS, KRIT1, KRT18, KYAT1, LACTB, LAMB1, LAMC1, LAMP2, LAMTOR5, LANCL1, LANCL2, LAP3, LAPTM4B, LAT, LAYN, LBH, LCP1, LDB1, LDHD, LDLR, LDLRAP1, LDOC1, LGALS3, LGALS8, LGMN, LHFPL2, LIFR, LIG1, LIMCH1, LIPT2, LITAF, LIX1, LMBR1, LMBRD1, LMNA, LMNB1, LMNB2, LMO4, LMTK2, LONP2, LPAR1, LPCAT1, LPIN1, LPXN, LRCH1, LRCH4, LRP1, LRP10, LRP12, LRPPRC, LRRC27, LSG1, LSM2, LSM7, LTBR, LYN, LYPD3, LYPLAL1, LYRM9, LZTFL1, MAD2L1, MAD2L2, MAF, MAFK, MAGOH, MAGT1, MALT1, MAML2, MAN2A1, MAOA, MAP1B, MAP2K5, MAP3K1, MAP3K11, MAP3K13, MAP3K2, MAP3K20, MAP3K3, MAP3K4, MAP3K8, MAP3K9, MAP4K1, MAP4K3, MAP4K5, MAP7D2, MAPK1, MAPK11, MAPK12, MAPK14, MAPK3, MAPK4, MAPK8, MAPK8IP1, MAPK9, MAPRE1, MARCKS, MARCKSL1, MARK3, MARK4, MAST2, MAT2A, MAT2B, MATCAP2, MAX, MBD2, MBD3, MBD4, MBNL2, MBOAT2, MBOAT7, MBTD1, MCL1, MCM3, MCM4, MCM5, MCM7, MCM8, MCOLN2, MDFI, MDH1, MDM2, MDM4, MEA1, MEAK7, MECP2, MED1, MED11, MED12, MED13, MED13L, MED16, MED17, MED6, MEF2A, MEF2C, MEIS2, MERTK, MESD, MET, METRN, MEX3D, MFGE8, MGAT5, MICAL1, MICAL2, MIEF1, MLF2, MLLT3, MLST8, MLYCD, MMD, MMP14, MMP16, MMP2, MNT, MOAP1, MOB1A, MOB2, MOGS, MPHOSPH8, MPI, MPP2, MPZ, MPZL2, MRPL15, MRPL20, MRPL3, MRPL34, MRPL36, MRPL38, MRPL9, MRPS14, MRPS21, MRPS30, MSANTD3, MSH2, MSI2, MSMO1, MT1X, MTFP1, MTHFD1, MTHFD1L, MTIF2, MTMR2, MTMR7, MTMR9, MTSS1, MTSS2, MTUS1, MTX2, MXD3, MXI1, MYBBP1A, MYBL1, MYBL2, MYC, MYCL, MYDGF, MYEF2, MYH10, MYL12A, MYL6B, MYLK, MYNN, MYO18A, MYO1C, MYO1E, MYO5C, MYO6, MYO9B, N4BP1, NAB2, NAP1L1, NAP1L3, NARS1, NAV2, NBN, NCAPD2, NCAPG, NCBP2, NCK2, NCOA1, NCOA4, NCOA5, NCOA6, NCOR1, NDRG1, NDRG2, NDUFA10, NDUFA12, NDUFA7, NDUFAB1, NDUFB1, NDUFB6, NDUFS1, NDUFS2, NDUFS6, NDUFS7, NDUFV1, NECTIN1, NEDD4, NEDD8, NEGR1, NEK2, NELFE, NET1, NEU1, NEU3, NF1, NFATC1, NFATC4, NFE2L2, NFIA, NFIC, NFIL3, NFKB1, NFKB2, NFKBIA, NFKBIB, NFKBIE, NFX1, NGLY1, NHERF2, NID2, NINJ1, NIT2, NKAIN1, NKD1, NKRF, NME1, NME2, NME3, NME7, NMNAT1, NNT, NOAZFP, NOCT, NOL10, NOP16, NOSIP, NOTCH1, NOTCH2, NOTCH3, NOTCH4, NPC1, NPEPPS, NPHP3, NR1D2, NR3C1, NR3C2, NR4A2, NRG4, NRGN, NRIP1, NSD1, NSD2, NT5DC1, NT5DC2, NT5E, NTHL1, NTN1, NUCB1, NUCB2, NUCLEOLIN, NUDT11, NUDT2, NUDT6, NUF2, NUP160, NUP188, NUP205, NUP210, NUP43, NUP58, NUP62, NUP62CL, NUP88, NUP93, NUSAP1, NVL, NXN, OAS3, OAT, OBSL1, OCEL1, OCRL, ODC1, OFD1, OGDHL, OGG1, OIP5, OLFML2A, OMG, OPA1, OPHN1, OPRD1, ORC5, ORC6, OS9, OSBPL6, P3H3, P4HB, P4HTM, PA2G4, PABPC4, PABPN1, PAICS, PAK2, PAK3, PAK5, PALLD, PAM, PAM16, PANX1, PARD6A, PARD6B, PARD6G, PARG, PARN, PARS2, PARVB, PAWR, PAX6, PAX8, PBLD, PBRM1, PBX3, PBXIP1, PCBD1, PCDH7, PCF11, PCM1, PCNA, PCOLCE2, PDCD2, PDCD5, PDCD6IP, PDE3A, PDE4C, PDE6D, PDGFD, PDHA1, PDIA3, PDIA4, PDK1, PDK3, PDPK1, PDPN, PDRG1, PDS5B, PEA15, PEBP1, PELI1, PEMT, PER2, PER3, PERP, PEX1, PEX12, PEX13, PEX14, PEX2, PFKFB3, PFKL, PFKP, PFN1, PGAM4, PGM1, PGM3, PHACTR2, PHB1, PHC1, PHF19, PHGDH, PHKA1, PHKA2, PHLDA1, PHLPP1, PHYH, PHYHIPL, PIAS2, PICK1, PIGN, PIGS, PIGU, PIGY, PIK3C2A, PIK3CA, PIK3IP1, PIK3R1, PIK3R3, PIN1, PIP5K1C, PITPNB, PKD2, PKDCC, PKM, PKP4, PLA2G12A, PLA2G4A, PLA2G6, PLAAT1, PLAUR, PLCB1, PLCB3, PLCE1, PLCG1, PLD1, PLD2, PLD3, PLEC, PLEK2, PLEKHA7, PLEKHB1, PLEKHB2, PLIN2, PLK1, PLK2, PLK4, PLP2, PLPP3, PLPPR2, PLS1, PLSCR1, PLSCR3, PLXNA1, PLXNB3, PMAIP1, PML, PMM1, PMM2, PMP22, PMVK, PNKP, PNP, PNPLA8, PNPT1, POGLUT1, POGLUT2, POGZ, POLA1, POLB, POLD4, POLE, POLE2, POLE3, POLI, POLR1H, POLR2A, POLR2B, POLR2G, POLR2H, POLR2I, POLR3GL, POLR3K, POP7, POSTN, POU2F1, POU4F1, PPARGC1A, PPAT, PPFIBP2, PPIH, PPM1F, PPP1CB, PPP1R12B, PPP1R15A, PPP1R3C, PPP2CA, PPP2CB, PPP2R1B, PPP2R2A, PPP2R5B, PPP2R5C, PPP3CB, PPP6R3, PPRC1, PPT1, PPWD1, PQBP1, PRAF2, PRAME, PRC1, PRDX4, PRDX6, PREB, PRELID2, PREP, PRIM1, PRIM2, PRKACB, PRKAG1, PRKAG2, PRKAR1A, PRKAR1B, PRKCA, PRKCD, PRKCI, PRKD1, PRKRIP1, PRMT7, PRPF3, PRPS1, PRPS2, PSAT1, PSEN2, PSMA1, PSMA6, PSMB10, PSMB4, PSMB5, PSMB7, PSMB8, PSMB9, PSMC1, PSMC3, PSMC4, PSMC5, PSMC6, PSMD1, PSMD14, PSMD2, PSMD3, PSMD4, PSME3, PTGDS, PTGES3, PTK2B, PTN, PTOV1, PTP4A1, PTP4A3, PTPA, PTPN1, PTPN11, PTPN12, PTPN18, PTPN9, PTPRO, PXMP4, PYGB, QPRT, QSOX1, RAB11A, RAB11B, RAB13, RAB14, RAB1A, RAB24, RAB29, RAB2A, RAB2B, RAB3A, RAB3D, RAB7A, RAB9A, RAC1, RACGAP1, RACK1, RAD17, RAD23A, RAD51, RAD9A, RAI14, RALBP1, RALGDS, RALY, RANBP10, RANBP6, RANBP9, RAP1A, RAP1B, RAP1GAP, RAP1GAP2, RAP2A, RAP2B, RAPH1, RARA, RARS1, RASA1, RASA3, RASSF8, RAVER2, RB1, RBBP4, RBBP6, RBBP8, RBM12B, RBM14, RBM34, RBM39, RBM5, RBM6, RCBTB2, RCC1, RCC2, RCL1, RECQL4, REEP6, RELA, RENBP, REPS2, RER1, RERG, REV3L, RFC2, RFC4, RFT1, RGR, RGS10, RGS2, RGS5, RHEB, RHOBTB3, RHOQ, RHOU, RICTOR, RIF1, RIGI, RINT1, RIOX2, RIPK2, RIPOR2, RLBP1, RLF, RNASE4, RND1, RND2, RND3, RNF14, RNF141, RNF144A, RNF150, RNF19A, RNF213, RNF4, RNF43, RNF5, RNF6, RNH1, ROCK2, ROGDI, ROMO1, ROR1, RPA1, RPA2, RPA3, RPIA, RPL12, RPL13, RPL14, RPL17, RPL18A, RPL19, RPL24, RPL27A, RPL30, RPL36AL, RPL38, RPL39, RPL5, RPL6, RPS12, RPS15, RPS19, RPS23, RPS27, RPS27A, RPS6KA1, RPS6KA5, RPS6KB1, RPS6KB2, RPUSD1, RRM1, RRM2, RRP12, RRP1B, RTCA, RTKN, RTP4, RUBCN, RXRA, RXRB, RYBP, S100A11, S100A4, S100A6, S100B, SACK1G, SAFB, SALL3, SAP30, SARS2, SAT1, SATB1, SBF1, SC5D, SCAMP1, SCAMP2, SCAMP3, SCARB2, SCD, SCG5, SCHIP1, SCIN, SCN1B, SCN9A, SCP2, SCUBE2, SCYL3, SDC1, SDC4, SDCCAG8, SDF2, SDHB, SDHD, SEC13, SEC61G, SEC62, SEL1L3, SELENOH, SELENOP, SEMA4F, SENP6, SERBP1, SERF2, SERINC2, SERPINA3, SERPINE2, SERPINF1, SERPINH1, SERTAD2, SESN1, SESTD1, SF3A3, SF3B3, SFPQ, SFRP1, SFRP2, SGCB, SGK1, SH2D5, SH3BP2, SH3YL1, SHC1, SHC3, SHC4, SHFL, SHROOM2, SHROOM3, SIK1, SIRPA, SIVA1, SKA2, SKP1, SLC19A1, SLC1A3, SLC1A4, SLC1A5, SLC20A2, SLC22A4, SLC25A10, SLC25A28, SLC25A36, SLC27A2, SLC29A1, SLC2A1, SLC30A1, SLC31A2, SLC35A3, SLC36A1, SLC38A2, SLC39A1, SLC39A7, SLC40A1, SLC43A2, SLC4A11, SLC67A1, SLC6A6, SLC7A1, SLC7A11, SLC7A5, SLC7A8, SLC9A5, SLFN12, SLIT1, SLIT2, SMAD1, SMAD2, SMAD3, SMAD5, SMAD7, SMARCA1, SMARCA4, SMARCC1, SMARCE1, SMC1A, SMC2, SMC3, SMCHD1, SMG1, SMG5, SMG9, SMO, SMOC1, SMPDL3A, SMURF1, SNN, SNRK, SNRNP70, SNRPA, SNRPB, SNRPD3, SNRPF, SNRPG, SNTB1, SNX1, SNX17, SOAT1, SOBP, SOCS5, SOD1, SOD2, SORBS3, SORD, SORL1, SOS1, SOS2, SOX5, SP100, SP110, SP3, SPAG5, SPARC, SPAST, SPCS1, SPHK1, SPIN3, SPINT1, SPOCK1, SPON1, SPSB1, SPTAN1, SQLE, SQOR, SQSTM1, SRC, SREBF1, SRGAP3, SRGN, SRI, SRM, SRR, SRSF1, SRSF11, SRSF2, SRSF3, SRSF4, SRSF7, SSBP1, SSBP2, SSPN, SSR1, ST3GAL3, ST3GAL5, ST6GAL1, ST8SIA5, STAG1, STARD10, STARD7, STAT1, STAT6, STIL, STIM1, STIP1, STK11, STK17B, STK24, STK32B, STMN1, STOM, STON1, STRA6, STRADB, STRAP, STRN3, STUB1, STX12, SUDS3, SUMO2, SUN2, SUPT4H1, SUPT5H, SUPT6H, SUPT7L, SURF1, SVIL, SYNCRIP, SYP, SYTL4, SYVN1, TACC1, TAF1, TAF10, TAF1D, TAF2, TAF3, TAF4B, TAF7, TAF9, TANK, TAOK2, TAP1, TAPBP, TARBP1, TAX1BP1, TBC1D9, TCEAL1, TCF12, TCF20, TCF7, TCF7L2, TCFL5, TDG, TDRD7, TEAD2, TEAD3, TERF2, TESK1, TEX264, TFDP1, TFDP2, TFPI2, TFR2, TFRC, TGFB1I1, TGFB2, TGFBR1, TGFBR2, TGFBR3, TGFBRAP1, THBS1, THOC5, THUMPD3, THY1, TIAM1, TIGAR, TIMELESS, TIMM50, TIMP2, TIMP3, TIMP4, TJP2, TK1, TLE3, TLK1, TLN1, TLR2, TM7SF2, TMBIM1, TMED10, TMED2, TMEM108, TMEM109, TMEM127, TMEM131L, TMEM237, TMEM245, TMEM38A, TMEM97, TMOD1, TMOD3, TMSB10, TNC, TNFAIP3, TNFAIP6, TNFRSF12A, TNFRSF1A, TNFRSF25, TNK2, TNKS, TNPO1, TNRC6B, TOB1, TOB2, TOMM20, TOMM34, TOP2B, TOPBP1, TP53, TP53INP1, TPCN2, TPD52L2, TPM2, TPPP, TPRA1, TPX2, TRA2A, TRAF2, TRAFD1, TRAK1, TRAM1, TRAP1, TRAPPC10, TRAPPC4, TRERF1, TRIAP1, TRIB2, TRIB3, TRIM13, TRIM21, TRIM22, TRIM26, TRIM37, TRIM45, TRIP11, TRMT9B, TRNT1, TRPM2, TRPV1, TSC1, TSC2, TSEN54, TSGA10, TSPAN12, TSPAN33, TSPO, TST, TTC12, TTC17, TTC3, TTC39A, TTF2, TUBA4A, TUBB2A, TUBB3, TUBGCP2, TUSC1, TWF1, TWSG1, TXLNA, TXN, TXNIP, TXNRD1, TXNRD2, TYMP, TYMS, TYR, TYRO3, UBA1, UBA2, UBA52, UBALD1, UBAP2L, UBB, UBC, UBE2C, UBE2D3, UBE2E3, UBE2I, UBE2L6, UBE2R2, UBE2T, UBE2V2, UBE4B, UBFD1, UBOX5, UCHL3, UCP2, UCP3, UGCG, UGT2B7, UHMK1, UHRF1, UHRF2, ULK3, UNC119, UNG, UPP1, UQCRFS1, UQCRH, UROS, USP15, USP19, USP34, USP47, UVRAG, UXT, VAMP3, VAPA, VBP1, VCAN, VCL, VEGFA, VGLL4, VLDLR, VPS72, VRK3, VTI1A, VTI1B, WARS1, WBP1, WDFY1, WDR26, WEE1, WFDC2, WFS1, WIPF1, WIPI2, WLS, WNK2, WNK3, WWC1, XIAP, XRCC2, YARS2, YBX1, YBX2, YIPF2, YPEL5, YTHDF1, YWHAB, YWHAH, YY1, ZBTB18, ZBTB34, ZBTB38, ZC3HAV1, ZCCHC24, ZDHHC13, ZFAND6, ZFP36L2, ZFYVE16, ZHX1, ZHX2, ZHX3, ZIC1, ZMYM2, ZNF106, ZNF117, ZNF148, ZNF195, ZNF217, ZNF37A, ZNF397, ZNF451, ZNF473, ZNF521, ZNF597, ZNF606, ZNF608, ZNF672, ZNF675, ZNF688, ZNF701, ZNF706, ZNF747, ZNF780A, ZRSR2, ZSCAN32
